Paper: PMC4543586
Source: Rummagene, which extracts columns of genes from supplementary tables. Genes are given as human symbols even where the study used another organism, and not in the table's order.

Column: v1.xml-Table_IV-Gene
Genes (15): ADH1B, GRAMD2B, ETV1, BACH2, PPP2R5A, LPA, KERA, CRADD, SACK1B, SASH1, SOX9, PSMF1, IRX6, IRX4, EPHA7
